Paper: PMC10932272
Source: Rummagene, which extracts columns of genes from supplementary tables. Genes are given as human symbols even where the study used another organism, and not in the table's order.

Column: ijms-25-03012.nxml-Table_4-Gene_Name
Genes (27): GUCY2C, FAP, CEACAM7, S100A4, BANK1, CEMIP, KRT20, TYMS, CTSL, MMP9, GK, NIBAN3, MKI67, MS4A1, PIP4K2B, KRT19, EPAS1, MYC, INHBA, MMP7, PTGS2, PLAUR, TUG1, CTNNB1, BGN, CDA, TRIM24
